Paper: PMC9553269
Source: Rummagene, which extracts columns of genes from supplementary tables. Genes are given as human symbols even where the study used another organism, and not in the table's order.

Column: psymed-84-874-s002.docx-1-Rotated_Component_Matrixa
Caption: SUPPLEMENTARY MATERIAL
Genes (8): AVP, CCL2, CRP, CXCL10, CXCL9, IL6, MMP9, OXT
